Gene lists read by software from the paper's tables and supplementary files (Rummagene). Names were converted to human gene symbols, whatever the organism studied; row order is not kept.

Genes (23): IL9, CXCL11, CCL20, IL6, CCL7, CCL2, CCL8, MIF, CCL13, CXCL10, IL4, IL3, TPO, TSLP, CCL15, TNFSF10, TNF, IL5, CCL17, IL7, IL27, IL31, CHI3L1
Column: pone.0256746.s002.docx-0-Biomarker_pg_mL_1
Caption: showed any significant changes between Monday and Friday in the AM operators year 1 (**S1 Table**)  Level of 71 biomarkers in NLF of AM operators investigated with multi-immunoassay.(DOCX)  Click here for additional data file

Paper: PMC8407577
